Paper: PMC13685753
Source: Rummagene, which extracts columns of genes from supplementary tables. Genes are given as human symbols even where the study used another organism, and not in the table's order.

Column: ijbsv22p8591s1.pdf-8-HMGB2
Genes (16): BRCA1 BUB1B CCNA2 CDK1 CDKN2B FOXM1 GDF15 HELLS HMGB1 IGF1 IGFBP5 JUN LMNB1 MDM2 MIF TGFB1

Column: ijbsv22p8591s1.pdf-10-ORAI3
Genes (15): ANO1 AQP1 AQP11 AQP3 AQP4 AQP5 AQP6 AQP7 AQP8 ATP1A1 KCNMA1 KCNN4 SLC2A2 SLC4A2 SLC9A1
